Gene lists read by software from the paper's tables and supplementary files (Rummagene). Names were converted to human gene symbols, whatever the organism studied; row order is not kept.

Genes (17): GK ACADVL FABP4 SOD2 TLR4 SLC16A1 SOD1 PNPLA2 AQP7 PCK1 NFE2L2 ADIPOQ ACOX1 TLR9 LIPE CPT2 CPT1A
Column: 40104_2017_221_MOESM1_ESM.docx-0-Gene

Paper: PMC5775576
